Gene lists read by software from the paper's tables and supplementary files (Rummagene). Names were converted to human gene symbols, whatever the organism studied; row order is not kept.

Genes (40): BTN2A1, CDKN2D, INPP1, PRKACA, TST, PLPP2, RBBP4, GPRC5A, EPB41L1, ABLIM1, CNTRL, PTPRC, ITGA4, SPDEF, ARHGEF6, MST1R, PRR3, VCY, CPD, ME1, COASY, CAMK4, ID1, ACTR2, KRT8, ARHGAP19, NDC80, TACC2, CHMP1A, PLS1, RYR3, GFPT1, IKZF1, GULP1, IRF2, DNAJC8, ALDH3A2, SEPTIN6, PKP3, PRIM2
Column: fphar-09-00143.nxml--Symbol
Caption: Table **2**  Correlation coefficients of mRNA expression to log10 IC50 values identified by COMPARE analyses for 58 NCI tumor cell lines and functions of the identified genesPRKACAARHGAP19CAMK4BTN2A1SEPT6ITGA4CNTRLDNAJC8SPDEFRYR3IKZF1ACTR2PTPRCPRIM2RBBP4PRR3CDKN2DARHGEF6NDC80VCYIRF2PPAP2CALDH3A2ME1COASYPKP3ID1GPRC5ATSTABLIM1CPDCHMP1AGFPT1EPB41L1TACC2INPP1MST1RPLS1KRT8GULP1

Paper: PMC5835320
